Paper: PMC12117017
Source: Rummagene, which extracts columns of genes from supplementary tables. Genes are given as human symbols even where the study used another organism, and not in the table's order.

Column: main.nxml-Table-Unnamed_0; mmc1.pdf-0-Gene
Genes (12): DKC1 KIF15 NAF1 PARN RTEL1 SFTPA1 SFTPA2 SFTPC SPDL1 TERT TINF2 ZCCHC8

Column: mmc1.pdf-1-Unnamed_1
Genes (5): PARN SFTPA1 SFTPA2 TINF2 ZCCHC8

Column: mmc1.pdf-20-Locus
Genes (16): AKAP13 ATP11A DEPTOR DPP9 DSP FAM13A IVD KIF15 KNL1 MAD1L1 MUC5B NPRL3 RTEL1 STMN3 TERT ZKSCAN1

Column: mmc1.pdf-21-Unnamed_0
Genes (18): ATM CARMIL1 DCAF4 MOB1B MPHOSPH6 NAF1 PARP1 POT1 PRRC2A RFWD3 RTEL1 SENP7 STMN3 STN1 TERF2 TERT ZBTB46 ZNF208
